Paper: PMC12876223
Source: Rummagene, which extracts columns of genes from supplementary tables. Genes are given as human symbols even where the study used another organism, and not in the table's order.

Column: fcvm-13-1643959.nxml-Table_1-Gene
Genes (7): IL1RN, AQP9, SLC11A1, CSF3R, CD14, GAPDH, S100A9
